Paper: PMC12070431
Source: Rummagene, which extracts columns of genes from supplementary tables. Genes are given as human symbols even where the study used another organism, and not in the table's order.

Column: tjg-36-5-280.nxml-Table_2-Gene
Genes (11): ATP13A1 GATAD2A MAU2 NCAN PNPLA3 TATDN1 TM6SF2 TTLL12 ZNF486 ZNF90 ZNF93
